Paper: PMC10349863
Gene lists read by software from the paper's tables and supplementary files (Rummagene). Names were converted to human gene symbols, whatever the organism studied; row order is not kept.

Column: 41467_2023_Article_39957.pdf-11-TRPA1
Genes (6): CHL1, DNAH7, EPHA3, FBXW7, GATA4, PCDH17

Column: 41467_2023_Article_39957.pdf-14-Unnamed_0
Genes (5): APC, FBXW7, KRAS, PTEN, SMAD4

Column: 41467_2023_Article_39957.pdf-14-ARID1A
Genes (6): APC, FBXW7, FEV, KRAS, PIK3CA, SMARCA4

Column: 41467_2023_39957_MOESM4_ESM.xlsx-Fig_3a-Oncoprint_left_
Genes (34): APC, ARID1A, CCDC102B, CD1A, CDH1, CDK6, CDKN1B, CDKN2A, CHL1, DNAH7, ELF3, EPHA3, ERBB2, FBXW7, GATA4, GATA6, GATAD1, KDM6A, LRRK2, MBD6, MUC6, MYC, PBRM1, PCDH17, PIK3R1, POLQ, RASA1, RNF43, RPL22, SIN3A, SLIT2, SMARCA4, TP53, TRPA1

Column: 41467_2023_39957_MOESM4_ESM.xlsx-Fig_3b-Oncoprint_left_
Genes (22): ABCB1, ACVR2A, APC, ARID1A, CCDC102B, CCND1, CDK6, CDKN2A, GATA4, GATA6, GATAD1, KCNQ3, KDM6A, KRAS, MDM2, MUC6, MYC, NIPBL, PCDH17, SMAD4, TP53, TSHZ3

Column: 41467_2023_39957_MOESM4_ESM.xlsx-Fig_3c-Oncoprint_left_
Genes (24): ABCB1, AXIN1, CCDC102B, CCND1, CDK6, CDKN2A, CRISPLD1, CTNNB1, EGFR, GATA4, GATA6, GATAD1, KCNQ3, KDM6A, KRAS, MET, MUC6, MYC, NAV3, PTEN, SLIT2, SMAD4, TP53, TRPA1

Column: 41467_2023_39957_MOESM4_ESM.xlsx-Fig_4c-gene_name
Genes (12): APC, ARID1A, ARID2, CTNND1, FBXW7, FEV, KRAS, PIK3CA, PTEN, SMAD4, SMARCA4, TP53

Column: 41467_2023_39957_MOESM4_ESM.xlsx-Fig_4d-gene_name
Genes (42): AKT2, APC, ARID1A, ARID2, BCL11B, BIRC3, CDC73, CDX2, CSF3R, FAT1, FAT4, FBXW7, FEV, KIT, KMT2C, KMT2D, KRAS, KTN1, MUC16, MUC4, NFIB, PIK3CA, PPP6C, PRCC, PREX2, PTEN, PTPRT, RET, RNF213, SETBP1, SFRP4, SKI, SMAD4, SMARCA4, SND1, SPEN, STRN, TP53, TP63, TPM3, ZNF479, ZNF521

Column: 41467_2023_39957_MOESM4_ESM.xlsx-Fig_6b-gene_name
Genes (31): AKT2, APC, ARID1A, ARID2, BIRC3, CDH1, CDX2, CSF3R, EPHA3, FAT3, FBXW7, FEV, GNAS, KDM6A, KIT, KMT2D, KRAS, NFIB, PIK3CA, PPP6C, PRCC, PTEN, RET, RNF43, SETBP1, SMAD4, SMARCA4, SND1, STRN, TP53, ZNF521
